Paper: PMC10602257
Source: Rummagene, which extracts columns of genes from supplementary tables. Genes are given as human symbols even where the study used another organism, and not in the table's order.

Column: pone.0293141.s001.docx-0-Table_S1_Primary_and_secondary_antibody_combinations_used_in_phase_I_and_II_Immunohistochemistry_assays
Caption: followed by a 30 minute incubation with a biotinylated secondary antibody (S1 Table in **S1 File**)  Supplemental material including tumor growth measurements, tumor harvesting and immunohistochemistry antibody combinations are available as a separate file online.(DOCX)  Click here for additional data file
Genes (5): CD163, CD4, ITGAX, CD8A, CD68
